Paper: PMC10972719
Source: Rummagene, which extracts columns of genes from supplementary tables. Genes are given as human symbols even where the study used another organism, and not in the table's order.

Column: OncolRes-32-44029-s001.docx-0-Gene
Genes (13): BMP2, CCL2, CCL5, CTHRC1, CX3CL1, GAPDH, GPC4, ICAM1, LOXL2, SNAI3, SPARC, WASL, WNT11
